Paper: PMC8063339
Gene lists read by software from the paper's tables and supplementary files (Rummagene). Names were converted to human gene symbols, whatever the organism studied; row order is not kept.

Column: 12711_2021_631_MOESM24_ESM.xlsx-Sheet1-Unnamed_6
Caption: these genes are potentially involved in the adaptation to local temperatures (see Additional file **24**)  Additional file 24: Table S11. Summary of candidate genes assigned to top polymorphic short tandem repeats (pSTRs) with the most significant associations with annual mean temperatures or altitudes. The description of the function of these genes is based on the annotation entries of GO and KEGG
Genes (23): ARHGEF9, DCC, DLX2, EDA, EPAS1, FMNL2, GABRD, KIAA0825, METTL8, MYO5B, NALF2, NR6A1, PDK1, PIK3C2B, POLR3B, PTPN2, RNF150, SLC25A12, SLC68A1, SRPK1, SYNE2, WNK3, ZCCHC7

Column: 12711_2021_631_MOESM19_ESM.xlsx-Sheet1-Unnamed_2
Caption: pSTRs (Fig. 5a) and (see Additional file 18: Figure S13a, b and Additional file **19**)  Additional file 19: Table S6. Summary of candidate genes assigned to the most differentiated polymorphic short tandem repeats (pSTRs) between domestic and wild boars in Asia and Europe. The description of the function of these genes is based on the annotation entries of GO and KEGG
Genes (38): ACVR2A, AHR, ARHGAP20, CCDC172, CNTN3, COL4A5, CPSF6, DAPK2, FAF1, FBH1, FBN1, GALNT13, GLP1R, GRK3, HSPA12B, ITSN1, LAS1L, LRRC1, MFSD12, MLLT3, MSTN, MUC13, NFATC3, NR6A1, NRG1, NTN1, OLFML2A, OPHN1, PMS1, REC114, RNF150, SFT2D2, SPART, SPIRE2, TBX19, TMEM132E, ZC4H2, ZNF710
